Paper: PMC4131440
Source: Rummagene, which extracts columns of genes from supplementary tables. Genes are given as human symbols even where the study used another organism, and not in the table's order.

Column: v1.xml-Table_1-EZH2_targets_in_prostate_cancer
Genes (11): DAB2IP, ADRB2, VASH1, RAD51, FOXC1, BMPR1B, PEBP1, SLIT2, MSMB, CDH1, DKK1
